Paper: PMC3686288
Source: Rummagene, which extracts columns of genes from supplementary tables. Genes are given as human symbols even where the study used another organism, and not in the table's order.

Column: v1.xml-Table_3-CYP
Genes (7): CYP2D6, CYP2C19, CYP1A2, CYP2A6, CYP2C9, CYP3A4, UGT1A4
